Paper: PMC2688267
Gene lists read by software from the paper's tables and supplementary files (Rummagene). Names were converted to human gene symbols, whatever the organism studied; row order is not kept.

Column: gb-2009-10-2-r13-S5.doc-0-Gene
Caption: protocol. Additional data file 4 is a troubleshooting guide for μChIP-chip. Additional data file **5**  Additional data file 5ChIP qPCR primers used in this study  Click here for file
Genes (14): UBE2B ESR1 KCNA1 SOX2 TRIM40 ZSCAN31 KNTC1 POU5F1 LDHC HCAR2 OXT NANOG H1-6 H2BC1
